Paper: PMC9045488
Source: Rummagene, which extracts columns of genes from supplementary tables. Genes are given as human symbols even where the study used another organism, and not in the table's order.

Column: DataSheet2.XLSX-Sheet1-Gene
Caption: Click here for additional data file
Genes (33): AGL ARRDC4 BEST3 C10orf53 C1orf50 DNAH3 FGF12 FLRT2 FPGT-TNNI3K FRS2 GSTM3 HELLS KCNA10 KCNJ9 LRRC53 MRPS35 NHLH2 NOS1AP PRP4K RBFOX1 SLC39A1 STK40 SYNE2 TAF9 TAL1 TARBP2 THEMIS2 TMEM125 VANGL2 VCAM1 VPS53 ZNF18 ZNF502
